Paper: PMC4964384
Source: Rummagene, which extracts columns of genes from supplementary tables. Genes are given as human symbols even where the study used another organism, and not in the table's order.

Column: ijms-17-01008.nxml--Gene
Caption: highly conserved at this position in many species (Figure 1A). SIFT and PolyPhen scores (**Table 2**)  Sorting Intolerant From Tolerant (SIFT) and PolyPhen scores and predictions for coding SNPs (cSNPs)SIFTSLC22A1rs34130495rs35167514rs34059508SLC22A2KCNJ11rs5219CYP2C9rs1057910ABCC8PPARGIRS1
Genes (7): ABCC8, CYP2C9, IRS1, KCNJ11, PPARG, SLC22A1, SLC22A2
